Paper: PMC13244549
Source: Rummagene, which extracts columns of genes from supplementary tables. Genes are given as human symbols even where the study used another organism, and not in the table's order.

Column: v1.xml-TABLE_I-Gene
Genes (7): PIK3R1, AICDA, BTK, RAC2, PIK3CD, IKZF1, CARD11

Column: v1.xml-TABLE_II-Gene
Genes (54): BRWD1, TNFSF13, IL21R, SEC61A1, SLC39A7, TRAF3, PIK3CG, NFKB2, LRBA, CTLA4, CTNNBL1, PAX5, SERPING1, TOP2B, TRNT1, CD81, CR2, IRF2BP2, CXCR4, TNFSF12, CD79A, MAP3K14, IRF4, CD79B, FNIP1, ARHGEF1, POU2AF1, IKZF3, TNFRSF13C, BTK, SASH3, TCF3, NFKB1, BLNK, IL21, CD40, PIK3R1, IKZF2, RAC2, ICOSLG, ADA2, IGLL1, SH3KBP1, AICDA, IKZF1, BACH2, CARD11, INO80, MS4A1, CD19, ICOS, PIK3CD, SPI1, LRRC8A

Column: v1.xml-Table_III-Gene
Genes (63): TNFRSF13B, BACH2, TOP2B, IKZF2, IKZF1, SLC39A7, TNFSF13, PIK3CD, IRF4, CD81, TRAF3, PMS2, BLNK, AICDA, SASH3, PIK3CG, BTK, LRRC8A, CTLA4, POU2AF1, CD79A, MS4A1, CD40, NFKB2, NFKB1, TNFSF12, GATA2, CXCR4, ATM, MOGS, ATP6AP1, INO80, SEC61A1, PTEN, PAX5, SERPING1, CTNNBL1, TNFRSF13C, CD40LG, BRWD1, PIK3R1, IRF2BP2, IL21, ARHGEF1, CR2, IGLL1, IL21R, SPI1, TRNT1, LRBA, UNG, RAC2, ICOS, SH3KBP1, ADA2, CD19, CD79B, FNIP1, CARD11, ICOSLG, TCF3, MAP3K14, IKZF3
